Gene lists read by software from the paper's tables and supplementary files (Rummagene). Names were converted to human gene symbols, whatever the organism studied; row order is not kept.

Genes (248): STT3B, PI3, WFDC2, RPS3, LGALS9, FAAP20, IGLL5, MYC, MGP, VPS29, HBA2, TNFSF12-TNFSF13, DSG2, DIPK1A, CASP3, LYPD2, CYBC1, BHLHA15, COX6C, EIF4G1, RPS27A, CCT4, EIF5A, HSD17B1, TGFBI, GPT, ZNF189, CXCR4, KRT17, GLUD1, FKBP4, RPS14, SSR4, CCDC124, TSPAN1, TOM1, SLC39A1, CAV1, BAIAP3, PPDPF, GTF2F1, SPARCL1, ELF3, HLA-DQA1, CHMP1A, EIF4EBP1, PPP1R7, SELENOW, ZNRD2, DHRS3, NUP54, TM7SF2, TFCP2L1, POLR3H, EEF1D, CDC42EP5, SERPINB5, LSM7, SIAH2, RPS24, HMCES, LAMTOR4, ALG3, PLAC8, MMRN2, HBA1, HPRT1, ZMYND19, GSTA4, CLDN1, ACP5, CTSB, GYG1, ILRUN, HES1, MANSC1, BARX2, IRAK1BP1, AQP1, TRAPPC12, APOD, LIPA, GBP1, DEFB1, FPGS, SGK1, CFD, SH3GLB2, MIA3, AKR1C1, EPAS1, DUSP14, RPL41, TRAPPC5, FCGBP, EIF4E2, CYB561, AMD1, BUD31, RPL22L1, TOR1B, LSM1, CHADL, PSMD2, DNAJC19, UPK1B, GSTM3, CDK4, ACKR1, GGCT, PLAC9, LTAP1, IRAK1, HLA-DPA1, ATP5ME, FARP1, C3, CXCL17, GJB3, TPPP3, TMED3, EIF4A2, UXT, TLN1, DCN, RPS8, MT1M, TRIM29, MXRA8, KRT7, PRSS8, UBAC2, SBNO2, CTSS, GCHFR, CALML4, RPL36, OTUB1, ATP5MC2, AKR1C2, LAMA5, CRIP2, SNF8, PHGDH, KRT13, PSMA6, NME2, SYTL1, DEGS2, CLU, STARD7, GNPTAB, ALDH3A1, KRT15, RTN4, SLC39A6, JCHAIN, APOE, S100P, PLD3, DHRS7B, YWHAZ, DNAJB1, MRPL1, CCDC86, PDCD5, KRT5, SERPINH1, SLC75A1, BLOC1S1, TFF3, FAM229B, RCN3, KDELR3, CYBRD1, LMCD1, PTEN, STN1, GALE, BDH2, TIMP3, GPNMB, RPL38, ORMDL1, NUPR1, TSKU, GSTK1, DDX39A, ZNF483, VAMP8, MRPL47, RUSC1, C1QC, ATAT1, KLF5, LIAS, ENG, RPL27, OCIAD1, KRT6A, CRACR2B, PTMA, SPINK5, CCNL1, YIF1B, EIF4G2, NIFK, SMIM14, SH3D19, LGALS7B, AGR2, ODC1, LCN2, PLLP, ATP1B3, NDRG2, SAR1A, TECPR1, SOD3, SPATA33, TMEM14A, DNAJC3, PLS3, AKR1C3, DPM1, E2F4, HNRNPF, PPIF, MRPL48, PCDH1, TMEM256, CFH, ATP5MF, RPL8, ITGA6, PLTP, DAGLB, PEPD, METTL26, MED15, NPDC1, SSBP1, QSOX1, GPS2, MMP11, AK6, LXN, TAP1
Column: mmc1.xlsx-Supplementary_table_3-geneID; mmc1.xlsx-Supplementary_table_3-Gene_stable_ID; mmc18.xlsx-交集-geneID; mmc18.xlsx-交集-Gene_stable_ID

Genes (195): TIMELESS, FSTL1, RPL41, CPSF6, SELENOW, IRGQ, MICALL1, CA8, NDRG2, CPEB2, CDK4, AK6, SYNGAP1, MRPL14, CPSF1, PDPN, WDR36, GALNT1, SERPINH1, TRMT2B, NOTCH2NLA, CHEK1, ZNF677, MRPL12, MRPL47, FAM47E-STBD1, DYNC2I2, RBM4, DSG2, MISO1, NIPSNAP1, WDFY3, PIGR, QSOX1, HLA-DPA1, LDB1, FKBP4, CXCL12, PHB1, DNAJC3, MCM3, RNF138, YEATS2, EDC3, RTN4, CPVL, HDHD5, RPS3, ALDH7A1, BMPR2, IL11RA, MICA, NME2, FXR1, PCDH18, SAMD4B, DUSP5, CCDC57, ERBB3, MYH10, NUMA1, HERPUD2, CCDC124, DMKN, UXT, MCM7, MED15, RBM42, SPINDOC, CDC20, CIT, MSH3, NOTCH2, PLS3, NREP, BDH1, ZMAT3, RAD51D, ALDH6A1, TAF1D, FAAP20, RGS1, CDK12, DDX39A, ANKHD1-EIF4EBP3, TMEM256, FARP1, EIF4A2, APOE, E2F4, PPIF, CPE, HSD17B12, C3orf52, SAR1A, MIA3, PHB2, VAMP8, NOMO3, NTN1, EEF1D, RPS8, SPAG16, RPS27A, ODC1, CPD, EIF4G1, FAM174B, ID4, PSMA6, MRPL10, EIF4EBP3, CCT4, KLHL5, RPL27A, EIF5A, STARD7, AMD1, KRT75, PIK3AP1, RGS10, HNRNPF, S100A13, PPP1R7, GGCT, LSM14B, KLF5, ZNF763, GALNT10, CPSF3, SLC22A4, BCAT1, LTAP1, SLC39A11, BIRC5, SLC25A14, GALNT17, CLDN12, MYO5C, GALNT11, YWHAZ, SGK1, SSR4, HSD17B14, OTUB1, LSM7, LSM14A, FN3K, ARHGEF12, TDRP, ENGASE, PKDCC, RPL36, PTMA, RPL38, MRM2, GNPTAB, CLDN11, RPL36A, TESK1, PLD3, GPS2, RPS24, TSPAN14, SLC29A1, FOXC1, HMCES, TRAPPC12, THAP12, SLC12A2, ANGEL2, CDC42EP3, NCALD, STT3B, PTN, RBM20, DNAJC30, CAND2, CPSF2, RPL27, RPS3A, EIF4G2, MUC16, RPL8, CPNE2, CHLSN, MRPL15, MRPL16, RPS14, TFDP2, COX6C, HLA-DQA1, SLC39A1, RPL36A-HNRNPH2, SCIN
Column: mmc1.xlsx-Supplementary_table_4-pairGeneID

Genes (197): RPL36A, RPL36A-HNRNPH2, YEATS2, PIGR, CDK4, ZNF677, FN3K, FKBP4, GALNT11, CPD, MT-ND6, RPS3A, UXT, MT-ATP6, SGK1, HERPUD2, RPL8, SYNGAP1, LDB1, NUMA1, SPINDOC, KRT75, MRPL47, ANGEL2, SLC39A1, AMD1, KLHL5, NDRG2, PIK3AP1, MUC16, HNRNPF, NOMO3, EIF5A, MYO5C, RPL27, DMKN, FARP1, RPS24, ID4, SLC12A2, NREP, DNAJC30, RPL27A, SLC39A11, WDFY3, TSPAN14, ALDH7A1, STT3B, CCDC57, TRAPPC12, RPS14, DNAJC3, CXCL12, DDX39A, EIF4G2, TESK1, SELENOW, TRMT2B, IRGQ, BCAT1, SAR1A, RBM20, HSD17B12, ENGASE, FSTL1, RGS10, RBM42, SLC25A14, CDK12, THAP12, PSMA6, ODC1, EIF4EBP3, TDRP, STARD7, MSH3, DSG2, GALNT17, FOXC1, ALDH6A1, PLS3, LSM7, HLA-DPA1, CLDN11, MT-ND4L, PPIF, FXR1, ANKHD1-EIF4EBP3, RNF138, MRM2, ZMAT3, DYNC2I2, FAAP20, COX6C, RPS27A, CHLSN, LTAP1, E2F4, KLF5, MRPL16, CDC20, TMEM256, CA8, DUSP5, SLC29A1, PKDCC, MRPL10, SERPINH1, TFDP2, PLD3, MISO1, BIRC5, SSR4, FAM47E-STBD1, EEF1D, MRPL14, MED15, EIF4A2, BDH1, S100A13, QSOX1, CPEB2, HMCES, RGS1, LSM14B, CPSF2, NIPSNAP1, NME2, RPS8, HLA-DQA1, CIT, GPS2, MCM3, RAD51D, CHEK1, SLC22A4, PDPN, IL11RA, ERBB3, CPVL, NTN1, FAM174B, PHB1, TAF1D, C3orf52, MRPL15, LSM14A, HSD17B14, CPSF1, MYH10, MIA3, GALNT1, VAMP8, EIF4G1, WDR36, SCIN, PCDH18, CDC42EP3, CPE, APOE, NOTCH2, GNPTAB, PTN, CPNE2, PPP1R7, PTMA, RBM4, EDC3, YWHAZ, RPS3, SAMD4B, GALNT10, CAND2, CPSF3, MCM7, RPL38, MICALL1, OTUB1, RPL36, RTN4, GGCT, AK6, CPSF6, ARHGEF12, SPAG16, CCT4, PHB2, NCALD, ZNF763, TIMELESS, HDHD5, MICA, RPL41, CCDC124, MRPL12, CLDN12, BMPR2
Column: mmc1.xlsx-Supplementary_table_4-pairGeneName

Genes (143): LSM1, DDX39A, AKR1C1, IGLL5, HLA-DPA1, PSMD2, HBA1, CTSS, CLU, DIPK1A, FKBP4, PEPD, HES1, KRT15, HNRNPF, DEGS2, RPL27, ATP1B3, LCN2, EIF4A2, MMP11, ALDH3A1, CRACR2B, LIPA, RPS14, APOE, GSTM3, ATP5ME, NUPR1, EIF4EBP1, MIA3, MRPL1, CFH, RPL41, SSR4, PLAC8, AKR1C2, BLOC1S1, SLC39A1, GSTK1, PPIF, CDK4, LGALS9, NIFK, KLF5, CTSB, RPS3, ODC1, RPL8, MT-ND4, HLA-DQA1, ITGA6, CASP3, APOD, MRPL47, AQP1, CYBRD1, TECPR1, AGR2, KRT5, DPM1, CFD, CAV1, DNAJC3, BDH2, RPS8, GSTA4, PTEN, GPT, ATP5MF, ACKR1, SGK1, ALG3, EIF4G2, KRT13, BUD31, HBA2, AMD1, NDRG2, CCT4, LIAS, DEFB1, RPL36, C1QC, HMCES, ENG, DAGLB, ATP5MC2, GALE, PDCD5, DNAJB1, C3, OTUB1, GTF2F1, MYC, HPRT1, EPAS1, AKR1C3, PSMA6, DUSP14, E2F4, DSG2, EIF4G1, CHADL, LTAP1, GLUD1, AK6, ACP5, PI3, RPS24, DCN, CHMP1A, NME2, MT-ATP6, EIF4E2, FAAP20, CALML4, IRAK1BP1, SH3GLB2, TRAPPC12, EIF5A, RPS27A, CXCR4, FCGBP, LSM7, KRT17, RPL22L1, PRSS8, GYG1, DNAJC19, ELF3, CCDC86, EEF1D, KRT6A, SERPINB5, KDELR3, RPL38, PLS3, PHGDH, IRAK1, CCDC124, GPNMB, JCHAIN
Column: mmc13.xlsx-network-node1

Genes (147): YWHAZ, PPIF, TOR1B, GPT, SOD3, GSTK1, ATP5ME, TMEM256, RTN4, LGALS7B, PLAC8, ENG, ATP5MF, ITGA6, SAR1A, ELF3, TMEM14A, PTEN, TRAPPC12, TSKU, SSR4, PSMA6, TLN1, C3, EPAS1, HBA1, KRT15, RPL8, STN1, TMED3, GSTA4, CCDC86, TPPP3, RPS3, CFH, SERPINB5, PHGDH, HLA-DQA1, PSMD2, DPM1, WFDC2, SYTL1, TOM1, CLDN1, PEPD, CASP3, CTSS, KRT17, TSPAN1, PTMA, CLU, CFD, TIMP3, RPS27A, MRPL48, LSM7, RPS8, ODC1, TAP1, TRAPPC5, DNAJB1, RPL27, SLC39A6, KRT7, CYB561, PDCD5, AKR1C3, DSG2, SNF8, APOE, KRT5, RPL22L1, EIF4E2, SSBP1, HBA2, TRIM29, MGP, DDX39A, NME2, TM7SF2, PLD3, EIF4EBP1, KRT6A, HLA-DPA1, TFCP2L1, IRAK1, MMP11, COX6C, DNAJC19, MT-ND4, EIF5A, EIF4G2, IGLL5, PLTP, PI3, KDELR3, GTF2F1, CTSB, EIF4G1, STT3B, NIFK, SERPINH1, ALDH3A1, DNAJC3, RPS14, SGK1, RPL36, MED15, UXT, VPS29, HSD17B1, MRPL1, MRPL47, MT-ATP6, POLR3H, HNRNPF, SPATA33, CAV1, SLC39A1, CDK4, FKBP4, NPDC1, GSTM3, AKR1C2, RPL38, LSM1, E2F4, FCGBP, NUPR1, SIAH2, HPRT1, SPARCL1, LAMA5, SPINK5, MYC, DCN, LCN2, GNPTAB, TFF3, CXCR4, SMIM14, LAMTOR4, ZNRD2, TGFBI, IRAK1BP1, RPS24, C1QC
Column: mmc13.xlsx-network-node2

Genes (197): CAV1, NUPR1, TIMP3, BDH2, ATP5MC2, GYG1, AKR1C2, RPS3, PEPD, EIF4G1, AQP1, PPIF, LAMA5, SAR1A, LCN2, DSG2, CCDC124, TGFBI, KRT17, ENG, TPPP3, HLA-DQA1, SLC39A1, HSD17B1, RPL27, JCHAIN, GLUD1, KRT6A, GNPTAB, TSKU, MMP11, PLS3, PTEN, DPM1, DIPK1A, CDK4, SPINK5, MRPL48, KRT15, GTF2F1, EIF4EBP1, TOR1B, KRT13, IRAK1, SGK1, HLA-DPA1, NDRG2, TMEM256, DEFB1, C1QC, SPATA33, RPL36, TM7SF2, PLAC8, AKR1C1, GALE, EEF1D, HES1, GSTK1, POLR3H, NME2, HPRT1, E2F4, LIPA, SPARCL1, HBA1, STN1, TMED3, LSM1, PLTP, SMIM14, TECPR1, TLN1, SSR4, TFF3, PRSS8, AKR1C3, EPAS1, KDELR3, CFH, SH3GLB2, MGP, SERPINH1, ITGA6, CTSS, ACKR1, EIF5A, RPS24, HNRNPF, ELF3, LGALS7B, SSBP1, AGR2, BUD31, LIAS, BLOC1S1, FCGBP, WFDC2, HBA2, CHADL, LSM7, RPL41, CLU, RPS14, PLD3, RPS8, DCN, DDX39A, FKBP4, KRT7, DNAJB1, PSMA6, DNAJC3, C3, MIA3, TRAPPC12, PTMA, FAAP20, SNF8, TRIM29, RPL8, TFCP2L1, NIFK, LTAP1, IRAK1BP1, COX6C, MRPL47, APOE, LGALS9, PI3, LAMTOR4, GPNMB, MYC, TMEM14A, EIF4A2, ALG3, MED15, CASP3, SERPINB5, MT-ND4, SIAH2, AK6, EIF4E2, DAGLB, DUSP14, TAP1, TRAPPC5, CALML4, CCDC86, PDCD5, ATP5MF, RPS27A, VPS29, IGLL5, MRPL1, KLF5, ATP1B3, TSPAN1, CYBRD1, CYB561, ALDH3A1, HMCES, APOD, SOD3, ZNRD2, CRACR2B, RPL22L1, SLC39A6, GSTM3, YWHAZ, CTSB, CHMP1A, TOM1, KRT5, RPL38, GSTA4, PSMD2, GPT, ACP5, DEGS2, MT-ATP6, DNAJC19, AMD1, STT3B, PHGDH, EIF4G2, SYTL1, ODC1, RTN4, ATP5ME, UXT, CFD, CLDN1, CCT4, CXCR4, OTUB1, NPDC1
Column: mmc13.xlsx-Sheet1-name

Genes (27): HBA2, GJB3, TRAPPC5, RPS27A, YWHAZ, JCHAIN, TMED3, TLN1, SNF8, SYTL1, CASP3, TFF3, KDELR3, DNAJC3, HBA1, TOR1B, TRAPPC12, CXCR4, ENG, MIA3, PTEN, SOD3, BLOC1S1, DNAJC19, SH3D19, APOE, VAMP8
Column: mmc14.xlsx-Sheet1-gene

Genes (77): APOD, AKR1C3, KRT5, CCDC86, E2F4, SERPINB5, AGR2, SSR4, NIFK, FKBP4, RPL38, BLOC1S1, DNAJC3, ALG3, IRAK1, CLU, RPL8, AQP1, RPS8, NME2, RPS27A, CDK4, C3, PSMD2, SGK1, LTAP1, KRT13, HMCES, JCHAIN, OTUB1, EPAS1, MRPL1, CRACR2B, C1QC, RPL22L1, EIF4E2, CCT4, CFD, PTEN, RPL36, EEF1D, AKR1C2, MT-ATP6, AKR1C1, DAGLB, EIF4A2, MRPL47, EIF4EBP1, KRT17, PSMA6, GTF2F1, EIF4G1, ATP5MC2, PLAC8, CAV1, GLUD1, PEPD, AK6, GSTA4, FCGBP, DDX39A, RPS14, DCN, HLA-DPA1, DPM1, HBA1, CYBRD1, GALE, APOE, BUD31, CCDC124, KRT6A, DEFB1, GYG1, HPRT1, EIF5A, CFH
Column: mmc15.xlsx-Sheet3-node1

Genes (65): SSBP1, EPAS1, CXCR4, CFH, DPM1, HLA-DQA1, MYC, VPS29, E2F4, SNF8, RPS3, MGP, RPS24, RPS14, KRT15, LSM1, PTEN, GNPTAB, TSKU, RPL36, TRIM29, RPS27A, WFDC2, STT3B, TPPP3, MRPL1, PLTP, KRT6A, AKR1C3, LCN2, NIFK, SGK1, GSTM3, FCGBP, HSD17B1, MT-ATP6, HLA-DPA1, HBA2, ZNRD2, SERPINH1, TM7SF2, PHGDH, DDX39A, MT-ND4, CLU, RPL8, YWHAZ, PLD3, ALDH3A1, LGALS7B, TSPAN1, SERPINB5, CAV1, RPL27, RPL41, TFF3, IRAK1BP1, MRPL47, CFD, EIF4G1, KRT7, RPL38, PSMA6, C1QC, PSMD2
Column: mmc15.xlsx-Sheet3-node2

Genes (114): DEFB1, HPRT1, DCN, EIF4G1, HMCES, KRT6A, MT-ATP6, ATP5MC2, AGR2, RPS3, EEF1D, RPS8, E2F4, GYG1, HBA2, YWHAZ, C3, PLAC8, KRT17, RPL38, KRT13, HLA-DPA1, MYC, KRT5, TRIM29, DNAJC3, CYBRD1, GSTA4, C1QC, SNF8, FCGBP, JCHAIN, ALG3, NME2, SSR4, SERPINH1, APOD, GTF2F1, CCDC86, BLOC1S1, PEPD, CDK4, KRT7, MGP, DDX39A, RPL36, LGALS7B, BUD31, CRACR2B, GALE, AKR1C1, TSKU, EIF4EBP1, FKBP4, GLUD1, LSM1, CFD, TM7SF2, RPL8, CXCR4, CCT4, SSBP1, PTEN, NIFK, MT-ND4, HSD17B1, WFDC2, TFF3, IRAK1BP1, RPL27, RPS24, CCDC124, SGK1, LTAP1, EPAS1, CAV1, DPM1, EIF4A2, PSMA6, AK6, KRT15, VPS29, AKR1C2, PLTP, HLA-DQA1, EIF5A, RPS27A, CFH, IRAK1, GNPTAB, PSMD2, PHGDH, HBA1, STT3B, RPL22L1, OTUB1, TSPAN1, TPPP3, MRPL47, ALDH3A1, GSTM3, CLU, RPS14, PLD3, AKR1C3, SERPINB5, EIF4E2, RPL41, LCN2, ZNRD2, AQP1, DAGLB, APOE, MRPL1
Column: mmc15.xlsx-Sheet1-name

Genes (97): PTN, TDRP, MRM2, KLHL5, PSMA6, NREP, HNRNPF, NUMA1, LDB1, SYNGAP1, DSG2, EIF4A2, RPL27, OTUB1, AK6, ZMAT3, SPAG16, RPL41, HLA-DQA1, LSM7, CDC42EP3, GGCT, ZNF677, SERPINH1, SAR1A, CHEK1, LTAP1, DNAJC3, EIF5A, SGK1, PLS3, BIRC5, RPS3, FARP1, APOE, CDK4, FN3K, HMCES, EIF4G2, YEATS2, IRGQ, TAF1D, ALDH6A1, UXT, SLC29A1, RGS1, NOTCH2, SLC39A1, YWHAZ, MRPL47, RPL36, BDH1, FKBP4, NOMO3, RPS27A, NME2, PDPN, CDC20, MCM7, PPP1R7, BMPR2, KLF5, HERPUD2, PIK3AP1, DUSP5, SPINDOC, STT3B, MICA, TIMELESS, NIPSNAP1, MCM3, DMKN, EEF1D, HLA-DPA1, RPS8, CAND2, BCAT1, ODC1, RPL8, PLD3, EIF4G1, RPL38, DDX39A, RPS14, PPIF, FXR1, FAAP20, SSR4, EDC3, RPS24, SAMD4B, MYH10, HDHD5, THAP12, E2F4, COX6C, RTN4
Column: mmc16.xlsx-Sheet7-pairGeneID; mmc17.xlsx-Sheet1-pairGeneID

Genes (98): CDC20, UXT, DMKN, SAMD4B, NOMO3, TDRP, CAND2, RPL36, SPINDOC, NOTCH2, E2F4, HNRNPF, CDK4, DSG2, RPS8, PPIF, MCM3, NUMA1, KLHL5, HLA-DPA1, MRM2, PLD3, SLC29A1, ODC1, FAAP20, CDC42EP3, BIRC5, COX6C, FKBP4, MRPL47, RPS3, SSR4, YWHAZ, ZMAT3, ALDH6A1, RPS27A, RTN4, HMCES, SGK1, LDB1, MYH10, EIF4G1, NREP, FN3K, TAF1D, PTN, HDHD5, BDH1, SERPINH1, PIK3AP1, SLC39A1, AK6, FARP1, THAP12, SYNGAP1, DDX39A, TIMELESS, SPAG16, RPL38, STT3B, FXR1, OTUB1, MCM7, DNAJC3, YEATS2, LSM7, CHEK1, GGCT, SAR1A, MT-ATP6, NME2, RPS24, KLF5, RPL8, RPL41, IRGQ, RGS1, HLA-DQA1, LTAP1, MICA, BMPR2, APOE, DUSP5, EIF4A2, RPL27, EEF1D, RPS14, PDPN, PSMA6, PPP1R7, BCAT1, HERPUD2, ZNF677, PLS3, EIF5A, EIF4G2, NIPSNAP1, EDC3
Column: mmc16.xlsx-Sheet7-pairGeneName; mmc17.xlsx-Sheet1-pairGeneName

Genes (99): MICA, RPS24, LSM7, RPS3, ZNF677, STT3B, RPS8, FKBP4, SPAG16, EIF5A, RPL38, DUSP5, DSG2, SAMD4B, EDC3, GGCT, LDB1, PSMA6, MYH10, YWHAZ, NIPSNAP1, SYNGAP1, APOE, HMCES, MCM7, PTN, FXR1, HNRNPF, CDC20, EIF4G2, TAF1D, SERPINH1, SGK1, SPINDOC, ALDH6A1, HLA-DPA1, TIMELESS, PDPN, HLA-DQA1, NME2, SLC29A1, MT-ATP6, RPL36, PLS3, RPL27, SSR4, CDK4, EEF1D, E2F4, RPL8, THAP12, SAR1A, UXT, FN3K, RPS14, YEATS2, BIRC5, HDHD5, FAAP20, DMKN, KLF5, ODC1, DDX39A, PLD3, FARP1, PPIF, RPS27A, BDH1, RTN4, RPL41, MRPL47, COX6C, NOMO3, CHEK1, EIF4G1, CDC42EP3, PIK3AP1, MRM2, CAND2, OTUB1, EIF4A2, TDRP, NOTCH2, NREP, BCAT1, RGS1, BMPR2, IRGQ, SLC39A1, SULT1A4, NUMA1, AK6, PPP1R7, DNAJC3, HERPUD2, MCM3, KLHL5, LTAP1, ZMAT3
Column: mmc17.xlsx-Sheet2-name

Genes (273): CRACR2B, CDC42EP5, UBAC2, HNRNPF, SERPINH1, MYC, IGLL5, TFCP2L1, MXRA8, EIF4G2, LIAS, PCDH1, PHGDH, KRT7, HMCES, CCNL1, CXCL17, YWHAZ, ATP5MF, DSG2, ZMYND19, ORMDL1, RPL22L1, RPL27, DDX39A, MRPL1, KRT13, SPINK5, BAIAP3, C3, BUD31, CXCR4, ATP5ME, SNF8, KRT5, SERPINB5, GYG1, RPS3, MANSC1, CHMP1A, CYB561, TOR1B, STN1, PI3, SYTL1, TRAPPC12, DNAJC3, PLS3, SLC39A1, DNAJB1, DPM1, NPDC1, GALE, HES1, EIF4A2, FCGBP, METTL26, ENG, DKK3, CASP3, EIF5A, CHPT1, DHX36, RNF141, GLUD1, BHLHA15, DEGS2, UXT, LGALS7B, RPL38, ATP1B3, SSBP1, SBNO2, ATP5MC2, GPS2, KDELR3, C1QC, EIF4G1, RPL41, RPS14, WFDC2, DNAJC19, HLA-DPA1, RPL26L1, CAV1, CTSS, TRAPPC5, NME2, GJB3, LAMTOR4, CDK4, EPAS1, ITGA6, COX6C, ALDH3A1, CLU, VAMP8, STARD7, DHRS7B, DEFB1, RPS24, RPS8, SLC75A1, ACP5, SH3GLB2, SAR1A, YIF1B, PTMA, PPDPF, RUSC1, ZDHHC13, RPL8, LXN, HLA-DQA1, CRIP2, CCDC124, CYB5A, MGP, TMEM256, MT-ATP6, LMCD1, AKR1C3, NUPR1, IRAK1BP1, TLN1, CHADL, GCNT3, TIMP3, AKR1C1, NDRG2, CTSB, TMEM14A, PLLP, TPPP3, DHRS3, MRPL47, LAMA5, GNPTAB, GPNMB, CCT4, GTF2F1, APOD, CYBC1, CFD, LSM7, KLF5, TOM1, CYBRD1, AK6, PRKAB1, BLOC1S1, LGALS9, SELENOW, GSTK1, MRPL48, HPRT1, HSD17B1, PDCD5, PRSS8, HBA1, RCN3, CALML4, GBP1, ACKR1, PTEN, TMT1A, NIFK, PPIF, KRT6A, E2F4, BARX2, PSMA6, TMED3, UPK1B, LYPD2, PLTP, MED15, GPT, BDH2, LCN2, TM7SF2, KRT17, FKBP4, PPP1R7, DUSP14, CCDC86, MT1M, TRIM29, ILRUN, RBM4, GSTA4, MMRN2, RPS27A, CCL14, FAAP20, S100P, OTUB1, RGS1, POLR3H, RPL36, ELF3, RNF13, MMP11, ODC1, SPATA33, PLAC8, SH3D19, KRT15, MIA3, DCN, AMD1, TSKU, JCHAIN, DAGLB, GSTM3, CLDN1, ATAT1, NUP54, F13A1, SGK1, STT3B, MSMB, MPND, RTN4, SPARCL1, SIAH2, GGCT, EEF1D, FPGS, ZNF189, EIF4E2, TNFSF12-TNFSF13, ZNRD2, TGFBI, TECPR1, LSM1, ALDH7A1, ALG3, DIPK1A, LIPA, QSOX1, UCHL3, FAM229B, PSMD2, ARHGEF12, ZNF483, SERPINB6, ST3GAL4, AQP1, LTAP1, AGR2, IRAK1, GCHFR, VPS29, TFF3, HBA2, APOE, PEPD, CFH, AKR1C2, TAP1, PLAC9, FARP1, PLD3, SSR4, OCIAD1, SMIM14, MT-ND4, SLC39A6, SOD3, SCAMP4, EIF4EBP1, TSPAN1
Column: mmc18.xlsx-Sheet1-genename

Genes (271): CYBRD1, CASP3, SYTL1, CDK4, STARD7, CCL14, ZNF483, CXCL17, CHMP1A, GYG1, SGK1, CHPT1, RPS3, SOD3, CTSB, SMIM14, SNF8, LGALS7B, MXRA8, TM7SF2, TMEM14A, LSM7, ATP5MC2, MRPL1, BHLHA15, ARHGEF12, EIF4EBP1, ZNRD2, PHGDH, PLS3, KRT6A, UPK1B, ATP1B3, ODC1, DHRS3, LAMA5, TLN1, BAIAP3, EEF1D, SPINK5, UCHL3, CTSS, NDRG2, LAMTOR4, ALDH7A1, CFH, HLA-DQA1, RPL22L1, ACP5, TECPR1, CCDC86, DKK3, TOM1, FAM229B, TMED3, MANSC1, LCN2, VAMP8, BUD31, RGS1, TRAPPC12, MGP, SERPINB5, ZNF189, TPPP3, TMEM256, METTL26, WFDC2, TIMP3, QSOX1, CCNL1, FCGBP, LXN, ZMYND19, AKR1C3, HBA2, TSPAN1, E2F4, ACKR1, PLLP, BARX2, SSBP1, NPDC1, PCDH1, DNAJC19, MMRN2, GCHFR, FAAP20, RPS8, LGALS9, CRIP2, LIPA, ST3GAL4, GPNMB, RPS24, BLOC1S1, JCHAIN, STT3B, SELENOW, GGCT, MPND, GSTA4, SLC39A1, CALML4, TSKU, EIF4E2, RPL36, EIF5A, MIA3, CAV1, HNRNPF, UBAC2, PRSS8, RNF13, DEGS2, COX6C, MMP11, RPL26L1, CCT4, LIAS, EIF4A2, FARP1, CYB561, CLU, SERPINH1, ELF3, KDELR3, ILRUN, RPS27A, SCAMP4, LTAP1, PLAC9, NUP54, C3, UXT, TRIM29, FPGS, POLR3H, RUSC1, DNAJC3, MYC, IRAK1BP1, AMD1, PPP1R7, GLUD1, KRT17, MRPL47, RPS14, GSTK1, ALG3, EIF4G2, MED15, KRT7, NUPR1, APOE, DPM1, SAR1A, HPRT1, AQP1, AK6, PLTP, TFCP2L1, SERPINB6, SSR4, PLAC8, DDX39A, TNFSF12-TNFSF13, GBP1, DCN, RPL27, RPL8, PDCD5, YIF1B, LSM1, SH3D19, ENG, HBA1, ZDHHC13, DUSP14, RTN4, PTEN, PPIF, DEFB1, AKR1C1, TRAPPC5, AGR2, CLDN1, ALDH3A1, GJB3, IRAK1, OCIAD1, SBNO2, SPARCL1, PPDPF, SPATA33, SIAH2, CXCR4, VPS29, APOD, F13A1, SLC39A6, TGFBI, HES1, PI3, CHADL, GTF2F1, DAGLB, CDC42EP5, SLC75A1, CCDC124, GALE, HSD17B1, HMCES, CYB5A, PSMD2, DSG2, DHRS7B, GPS2, PRKAB1, AKR1C2, PLD3, PEPD, MSMB, IGLL5, CYBC1, SH3GLB2, PSMA6, EPAS1, KLF5, CFD, RCN3, GCNT3, C1QC, STN1, HLA-DPA1, TOR1B, LYPD2, TMT1A, KRT15, KRT5, PTMA, ATP5ME, FKBP4, GPT, RPL41, CRACR2B, ATAT1, ITGA6, BDH2, RBM4, DNAJB1, LMCD1, RNF141, GNPTAB, MT1M, TAP1, YWHAZ, GSTM3, OTUB1, ATP5MF, DHX36, TFF3, ORMDL1, NIFK, RPL38, EIF4G1, KRT13, MRPL48, NME2, S100P, DIPK1A
Column: mmc18.xlsx-Sheet1-geneID; mmc18.xlsx-Sheet1-Gene_stable_ID

Paper: PMC11324834 (part 2 of 2)
